Paper: PMC12101426
Gene lists read by software from the paper's tables and supplementary files (Rummagene). Names were converted to human gene symbols, whatever the organism studied; row order is not kept.

Column: mps-08-00046.nxml-Table_1-Biomarkers; mps-08-00046.nxml-Table_2-Biomarkers
Genes (10): BDNF, CCL11, CCL2, HMGB1, IL17A, IL18, IL3, IL5, IL6, IL7
